Paper: PMC9322189
Gene lists read by software from the paper's tables and supplementary files (Rummagene). Names were converted to human gene symbols, whatever the organism studied; row order is not kept.

Column: pharmaceutics-14-01515.nxml--Gene
Caption: 16 NOPs arising from 15 mutated genes with VAF and expression percentile listed in **Table 2**  Purity corrected VAFs and expression percentiles for genes leading to a NOP in lung tumor sample LUN021KEAP1ZNF573ACIN1HRASLSABCF3ATMC7orf25DNAJC6FASTKD1MFN2TNRC6ATOPORSC3KYNUIRF1
Genes (15): ABCF3, ACIN1, ATM, C3, C7orf25, DNAJC6, FASTKD1, IRF1, KEAP1, KYNU, MFN2, PLAAT1, TNRC6A, TOPORS, ZNF573
